Gene lists read by software from the paper's tables and supplementary files (Rummagene). Names were converted to human gene symbols, whatever the organism studied; row order is not kept.

Genes (48): EPG5 FUNDC1 BCL2L13 OPTN TOLLIP SNX18 EI24 ACBD3 RAB11A SNX4 PIK3R4 BCL2 ATG7 LGALS8 TFEB SEC22B SNAP23 SNAP29 RAB7A VCP TAX1BP1 ATG9A ACBD5 TGM2 SEC22A BNIP3 RAB7B GABARAP TRIM16 ATG3 STX3 RAB8A HSPA8 SQSTM1 PSMD4 TBK1 PHB2 UVRAG PEX14 GFAP MTOR HSP90AA1 WDFY3 LAMP1 LAMP2 SNX3 LGALS3 STX4
Column: cancers-14-00234.nxml--Protein
Caption: that distinct proteins involved in autophagy were found in melanoma EVs by different groups (**Table 1**)  Autophagy-related proteins are found in melanoma EVsLAMP2HSPA8MTORPSMD4ATG7HSP90AA1LAMP1GABARAPRAB7ASQSTM1SEC22ASNAP23STX4GARASPACBD3ACBD5BCL2PHB2SNX18TAX1BP1TGM2TRIM16VCPSNAP29RAB8AEI24EPG5LGALS3OPTNPIK3R4RAB7BSNX4TBK1TOLLIPUVRAGSEC22BATG3BNIP3RAB11ASNX3TFEBWDFY3ATG9ABCL2L13FUNDC1GFAPLGALS8PEX14STX3

Paper: PMC8749976
